Paper: PMC9035793
Gene lists read by software from the paper's tables and supplementary files (Rummagene). Names were converted to human gene symbols, whatever the organism studied; row order is not kept.

Column: DataSheet1.docx-1-Gene-ID
Caption: Click here for additional data file
Genes (14): HBEGF, TNFRSF1B, IL2RB, F3, PSEN1, IL10, CCR7, TNFAIP6, PIK3R5, CD48, CCL22, LCK, TIMP1, IL10RA

Column: DataSheet2.xlsx-Sheet1-Gene_Symbol
Caption: Click here for additional data file
Genes (200): KLF6, AXL, VIP, P2RY2, KCNJ2, CXCL10, PCDH7, ADRM1, IL6, SCN1B, MEP1A, C5AR1, TNFRSF9, CXCL9, CCL7, IL15, TNFAIP6, CCR7, KCNA3, PTAFR, ROS1, CCL20, SLC7A1, PROK2, CXCL8, ATP2B1, TACR3, CCL22, F3, IL12B, PVR, CCRL2, HAS2, LTA, CD14, MARCO, ADM, LPAR1, TLR2, OLR1, HIF1A, SLC4A4, TNFSF9, CSF3R, IRF1, CCL24, CMKLR1, IL4R, SLC7A2, CXCL11, EMP3, LIF, TNFRSF1B, MEFV, HBEGF, BST2, ATP2A2, CCL5, ITGB3, GPR183, PDPN, ICAM4, OSMR, GPC3, STAB1, OSM, IL10RA, IL18R1, IRF7, APLNR, CCL17, RIPK2, SLC31A1, TIMP1, LYN, LCK, IL2RB, NFKBIA, SRI, EBI3, ITGA5, PIK3R5, MET, BDKRB1, ACVR2A, CLEC5A, NAMPT, LAMP3, CSF1, AHR, GPR132, SLC1A2, CXCL6, NDP, P2RX4, RNF144B, CD70, EIF2AK2, LCP2, TAPBP, ATP2C1, CALCRL, GCH1, TACR1, FFAR2, ICAM1, SELENOS, RHOG, CSF3, EREG, C3AR1, NPFFR2, IL18, MYC, IL1A, CD69, ADORA2B, NMI, DCBLD2, ACVR1B, OPRK1, CCL2, IL1R1, TNFSF15, NLRP3, SCARF1, ABI1, TPBG, IL10, PTGER2, AQP9, LDLR, SEMA4D, RTP4, IFNAR1, EDN1, NFKB1, ABCA1, PTGIR, CYBB, CDKN1A, IRAK2, GABBR1, KCNMB2, ADGRE1, SLAMF1, LY6E, SELL, IFITM1, PTPRE, BEST1, CD82, TNFSF10, IFNGR2, SLC11A2, CX3CL1, FPR1, IL7R, PSEN1, SLC31A2, SGMS2, IL18RAP, MMP14, PLAUR, MXD1, HPN, P2RX7, SPHK1, RGS1, ITGB8, INHBA, BTG2, FZD5, SELE, CXCR6, CD55, GNAI3, RGS16, GP1BA, HRH1, CD48, SLC28A2, RASGRP1, TLR3, NOD2, TLR1, MSR1, IL15RA, ICOSLG, GNA15, CD40, CHST2, IL1B, KIF1B, NMUR1, SERPINE1, PDE4B, PTGER4, RAF1, RELA

Column: fgene-13-767166.nxml--Gene-ID
Caption: coefficients, which showed that high levels of these genes were associated with longer OS (**Table 1**)  The results of the association between 45 inflammatory response–related genes expression and OS from univariate cox regression analysisADMCCL22CCL5CCR7CD48CXCL8CXCL9CXCR6DCBLD2F3GP1BAGPR132HBEGFHRH1IL10IL10RAIL12BIL1AIL2RBIL6INHBAITGA5ITGB3KCNA3LCKLIFLTAMETMMP14NAMPTOLR1PIK3R5PSEN1PTGIRPVRRAF1RNF144BSELLSEMA4DSERPINE1SLAMF1SRITIMP1TNFAIP6TNFRSF1B
Genes (45): CCL5, MMP14, SEMA4D, IL12B, GP1BA, LTA, HRH1, PVR, CD48, SRI, PIK3R5, IL6, TNFAIP6, CCR7, SLAMF1, KCNA3, CCL22, OLR1, DCBLD2, SERPINE1, NAMPT, SELL, CXCR6, MET, LIF, HBEGF, CXCL9, IL10RA, ITGA5, IL1A, F3, ADM, PTGIR, IL10, ITGB3, INHBA, CXCL8, TNFRSF1B, LCK, PSEN1, IL2RB, RAF1, GPR132, TIMP1, RNF144B
